Source: Rummagene, which extracts columns of genes from supplementary tables. Genes are given as human symbols even where the study used another organism, and not in the table's order.

Genes (13): BGLAP, CTNNB1, WNT3A, WNT11, WNT5A, DVL1, DVL2, SFRP2, SPP1, GAPDH, WNT5B, DVL3, RUNX2
Column: Table_1.DOCX-0-Gene
Caption: mRNA expression was calculated against GAPDH expression. Sequences of gene-specific primers are listed in **Supplementary Table S1**  Primers used in the RT-PCR analyses  Click here for additional data file

Paper: PMC7513845
